Paper: PMC10266348
Source: Rummagene, which extracts columns of genes from supplementary tables. Genes are given as human symbols even where the study used another organism, and not in the table's order.

Column: fimmu-14-1155935.nxml--OPN
Caption: . Of these, 249 proteins were significantly altered exceeding our 1.2-fold change cutoff ( **Table 1**)  Mass spectrometry data showing significantly differentially expressed proteins (P<0.05)SymbolSAPFABP5DX39BGILTPPT1PRG2COX2GRNCATBASAH1GPNMBECHAGALNSLYZ2M2OMIDHPARF6HEXADPP23HIDHCX6B1ECHMSHPS1ADT1ODPBTWF1EHD4LAMP1GSTM1ANXA3ALDH2MDHMCREG1FUMHARC1BGNSPPGBSPB6IDHCCOTL1LEG1PKHO2VDAC1CATZHEXBEFTUETFACOPDARL8BACONADT2CAPZBPTGR1ECHBROA3ANXA6ATPKSCOT1OPN KO /WTRHOGLAMP2G6PD1CATDMTPNHXK1ARPC3ETFBUCHL1HMOX1FPPSHBACNBPAP2A2RL3FASIF4BRL39RL7ARL13ARL14YBOX1RL31RL8
Genes (44): ALDH2, ANXA3, ANXA6, AP2A2, ARCN1, ARF6, ARL8B, ARPC3, ASAH1, C6orf58, CAPZB, CNBP, COTL1, CREG1, CTSA, DPP7, EHD4, ETFA, ETFB, FAS, G6PD, GALNS, GNS, GPNMB, GRN, GSTM1, HADHA, HADHB, HEXA, HEXB, HK1, LAMP1, LAMP2, MTPN, PTGR1, RHOG, RPL14, SCN2A, SIRPA, SPP1, TUFM, TWF1, TYRP1, VDAC1

Column: DataSheet_1.pdf-5-PRP19
Caption: 30 min at room temperature, then hybridized with primary antibodies overnight at 4°C (see **Table S1**)  Click here for additional data file
Genes (8): CCT6A, DDX5, EEF1A1, EEF2, EIF3C, PLEC, RAN, SCP2

Column: DataSheet_1.pdf-7-Unnamed_1
Caption: 30 min at room temperature, then hybridized with primary antibodies overnight at 4°C (see **Table S1**)  Click here for additional data file
Genes (9): EEF1D, HINT1, LSP1, NEDD8, PABPC1, PCBP1, RACK1, TBCA, TGM2

Column: DataSheet_1.pdf-15-NCF2
Caption: 30 min at room temperature, then hybridized with primary antibodies overnight at 4°C (see **Table S1**)  Click here for additional data file
Genes (8): CCN6, ERP29, HCLS1, HYOU1, MT-CYB, OLA1, PPIA, SRSF3

Column: DataSheet_1.pdf-17-RL23
Caption: 30 min at room temperature, then hybridized with primary antibodies overnight at 4°C (see **Table S1**)  Click here for additional data file
Genes (8): ARCN1, HNRNPU, PDIA3, PDIA6, PRDX2, PTBP1, SNRPD3, WASF2

Column: DataSheet_1.pdf-20-Unnamed_1
Caption: 30 min at room temperature, then hybridized with primary antibodies overnight at 4°C (see **Table S1**)  Click here for additional data file
Genes (11): ABCD2, ACAA1, CD68, DAD1, FYB1, HNRNPL, LDHB, NCF1, RTN4, SNX5, TXNRD1

Column: DataSheet_1.pdf-23-H4
Caption: 30 min at room temperature, then hybridized with primary antibodies overnight at 4°C (see **Table S1**)  Click here for additional data file
Genes (9): ACTG1, BLVRB, NCF4, OSTF1, PEBP1, RPN2, RRBP1, SYNC, VDAC3

Column: DataSheet_1.pdf-27-Unnamed_1
Caption: 30 min at room temperature, then hybridized with primary antibodies overnight at 4°C (see **Table S1**)  Click here for additional data file
Genes (11): ANXA7, ATOX1, CD9, CYCS, GANAB, RAP1B, RHOG, STMN1, UQCRC1, UQCRH, WDR1

Column: DataSheet_1.pdf-29-CLH1
Caption: 30 min at room temperature, then hybridized with primary antibodies overnight at 4°C (see **Table S1**)  Click here for additional data file
Genes (10): ARF6, ARPC4, ARPC5, ATP5PO, CAPZB, ETFB, G6PD, HPRT1, TUFM, VAT1

Column: DataSheet_1.pdf-30-Unnamed_1
Caption: 30 min at room temperature, then hybridized with primary antibodies overnight at 4°C (see **Table S1**)  Click here for additional data file
Genes (8): ARPC2, ATP6V0A1, BASP1, CNDP2, FERMT3, GNAI2, HSD17B10, PTGR1

Column: DataSheet_1.pdf-31-TPD52
Caption: 30 min at room temperature, then hybridized with primary antibodies overnight at 4°C (see **Table S1**)  Click here for additional data file
Genes (10): ACADM, ACADS, ATP5MG, DLD, HK3, PHB2, PLD3, PRDX3, SFXN3, SNX3

Column: DataSheet_1.pdf-32-VATG1
Caption: 30 min at room temperature, then hybridized with primary antibodies overnight at 4°C (see **Table S1**)  Click here for additional data file
Genes (12): CD180, COPB1, GRB2, MYO1G, NAMPT, OSTC, PLD4, PSME1, RAC2, S100A6, SURF4, TNNT2

Column: DataSheet_1.pdf-33-ACADL
Caption: 30 min at room temperature, then hybridized with primary antibodies overnight at 4°C (see **Table S1**)  Click here for additional data file
Genes (7): ANXA11, AP2M1, IDH3A, NSF, RAB5C, RAB8B, VPS35

Column: DataSheet_1.pdf-34-GSLG1
Caption: 30 min at room temperature, then hybridized with primary antibodies overnight at 4°C (see **Table S1**)  Click here for additional data file
Genes (9): CDC42, DAB2, EFHD2, EIF3F, NCEH1, RAB10, RAB1A, SGPL1, TPM4

Column: DataSheet_1.pdf-35-DHB12
Caption: 30 min at room temperature, then hybridized with primary antibodies overnight at 4°C (see **Table S1**)  Click here for additional data file
Genes (12): ARL6IP5, BANF1, C5AR1, CYB5A, HMGB2, MT-ATP8, PDXK, PEA15, RAB2A, RAB7A, RPN1, TWF1

Column: DataSheet_1.pdf-36-ATPA
Caption: 30 min at room temperature, then hybridized with primary antibodies overnight at 4°C (see **Table S1**)  Click here for additional data file
Genes (8): ATP5PD, COX5A, GNS, HADHB, HEXB, HMOX2, LAMP1, TPP1

Column: DataSheet_1.pdf-38-VDAC1
Caption: 30 min at room temperature, then hybridized with primary antibodies overnight at 4°C (see **Table S1**)  Click here for additional data file
Genes (6): ALDH2, DPP7, GSTM1, LAMP2, LRP1, VDAC2

Column: DataSheet_1.pdf-40-ATP5J
Caption: 30 min at room temperature, then hybridized with primary antibodies overnight at 4°C (see **Table S1**)  Click here for additional data file
Genes (10): ANXA6, ARL8B, ASAH1, COTL1, GALNS, GPNMB, GRN, MRC1, PPT1, STOM

Column: DataSheet_1.pdf-41-PLEK
Caption: 30 min at room temperature, then hybridized with primary antibodies overnight at 4°C (see **Table S1**)  Click here for additional data file
Genes (9): CSRP1, FABP5, HK1, IFI30, MYO1C, PRG2, SDHA, SIRPA, STIP1

Column: fimmu-14-1155935.pdf-4-Unnamed_0
Genes (24): ALDH2, ANXA3, ARF6, ASAH1, CREG1, CTSA, DPP7, EHD4, FABP5, GALNS, GNS, GPNMB, GRN, GSTM1, HADHA, HEXA, IFI30, LAMP1, MT-CO2, PPT1, PRG2, SIRPA, TWF1, TYRP1

Column: fimmu-14-1155935.pdf-5-Unnamed_1
Genes (23): ANXA6, AP2A2, ARCN1, ARL8B, ARPC3, C6orf58, CAPZB, CNBP, ETFA, ETFB, FDPS, G6PD, HADHB, HEXB, HK1, HMOX1, LAMP2, MTPN, PTGR1, RHOG, SCN2A, TUFM, UCHL1

Column: fimmu-14-1155935.pdf-6-Unnamed_6
Genes (26): ANXA6, ASAH1, ATP5PF, COX6B1, CTSA, DPP7, EEF1A1, EEF2, FABP5, GPNMB, GRN, GSTM1, H3C14, HEXA, IFI30, LAMP2, LRP1, LSP1, MRC1, PPT1, PRG2, RACK1, RAN, SDHA, SET, SIRPA
